Source: Rummagene, which extracts columns of genes from supplementary tables. Genes are given as human symbols even where the study used another organism, and not in the table's order.

Genes (5): GP2, GTPBP1, GP6, CD36, GP5
Column: rmdopen-11-4-s003.pdf-0-Unnamed_0; rmdopen-11-4-s003.pdf-0-Unnamed_1

Paper: PMC12606507
